Source: Rummagene, which extracts columns of genes from supplementary tables. Genes are given as human symbols even where the study used another organism, and not in the table's order.

Genes (6): KRT1, KRT3, KRT4, KRT5, KRT7, KRT9
Column: medicina-59-00649.nxml--Knowledge_of_MID; medicina-59-00649.nxml--Knowledge_Statement
Caption: toward minimal invasive dentistry scoring was significantly higher than that concerning the undergraduate students (**Table 5**)  Comparison of undergraduate students and interns according to their responses for the scoring of their knowledge statement (K)K1K2K3K4K5K6K7K8K9

Paper: PMC10143900
